Paper: PMC5840239
Gene lists read by software from the paper's tables and supplementary files (Rummagene). Names were converted to human gene symbols, whatever the organism studied; row order is not kept.

Column: 12035_2017_492_MOESM3_ESM.xlsx-Sheet1-Gene_Symbol
Caption: include genes pertaining to immune function, inflammatory response and extracellular matrix turnover (Supplementary Table **3**)  (XLSX 42 kb)
Genes (258): AADACL4, ACADL, ACD, ACSM6, ACYP2, ADGRG7, ALCAM, AP5S1, APOOL, ARHGAP11B, ARHGAP31, ARMCX6, AVPR1A, B3GNT5, BOD1, BSPRY, C10orf62, C1orf87, C2CD2, C2CD4A, C3orf38, CASP5, CAVIN2, CCR10, CD101, CDCA4, CDK17, CETN2, CFAP141, CFAP418, CFAP57, CGA, CHD9, CISD2, CLDN16, CLU, CMPK1, COG3, COL21A1, CP, CRYGA, CSAD, CST1, CTPS2, CTRC, CXCL17, DFFA, DHFR2, DHRS13, DNAH14, DNASE1L3, DPP3, DRG1, DSCC1, DSEL, DUXA, ELP4, EPCAM, ETFB, FAM111B, FAM124B, FAM131A, FBXO8, FCGR3A, FEZ2, FIMP1, FLACC1, FOXJ1, FOXO3, FOXR2, FUT9, GABRP, GCG, GCSAM, GLRX2, GOLIM4, GPNMB, GPR12, GPR15, GSTA5, GSTM2, GSTM3, GSTM5, GSTT4, GUCD1, H2AC8, H2BC12, H2BC14, H2BC26, H3-3B, HAPLN1, HAVCR2, ICOSLG, IFNA16, IGFBP2, ITGA2, ITIH1, JADE3, JAZF1, JRKL, KDM8, KIAA0319L, KIF14, KIF25, KIFC3, KLHL33, KLHL5, KRT28, KRT37, KRT84, LACC1, LGALSL, LIN7C, LMX1B, LRRN3, LTBP1, LY6G6C, LYRM4, MACO1, MAD2L1, MANEA, MC1R, MED27, METTL9, MICA, MIIP, MRPL54, MRPS14, MST1, MXI1, NCKAP5L, NDRG3, NDUFS4, NEGR1, NEXN, NHLRC1, NIBAN3, NLRC4, NLRP14, NME7, NOXRED1, NPRL3, NRM, NTRK3, NUDC, OGG1, OR1J2, OR2AE1, OR2T8, OR5M3, OR6B2, ORM2, OTULIN, PABPC3, PASK, PBK, PCYOX1, PDZRN4, PEX11A, PGK2, PHLPP2, PHOSPHO1, PID1, PIK3CA, PIP5K1A, PLAA, PLCXD1, PLPPR4, POLA1, POLR3D, PPIL6, PPME1, PPP2R3B, PPRC1, PRAME, PRDM6, PROX1, PSG4, PXDC1, RAB27B, RAB44, RABGGTB, RACGAP1, RAG2, RELL1, RIOK3, RLIG1, RNASE9, RNF144B, RNF185, RNF5, ROM1, RPS25, RRAGB, RUNDC3A, SACK1A, SALL1, SAMD15, SDHD, SERPINI1, SH3GL2, SH3RF3, SHOX, SIGLEC11, SIGLEC8, SLC12A9, SLC25A44, SLC37A2, SLC4A2, SLC9A8, SLIT3, SLITRK4, SNRNP40, SNX16, SNX6, SOFU1, STARD9, STEAP1B, STIMATE-MUSTN1, SVBP, TAS2R13, TDRD3, TERB2, TFR2, THNSL1, TIGAR, TIMP1, TLR5, TMEM89, TNFRSF11B, TOMM20, TRAPPC6B, TRHR, TRIM43, TRIM49, TRUB2, TTC7B, UAP1, UEVLD, UPP1, VN1R1, WDR93, WFDC5, XAGE5, YBX1, YOD1, YY1AP1, ZBTB22, ZCRB1, ZNF132, ZNF165, ZNF285, ZNF354B, ZNF517, ZNF566, ZNF654, ZNF680, ZSWIM1
